Paper: PMC4690023
Gene lists read by software from the paper's tables and supplementary files (Rummagene). Names were converted to human gene symbols, whatever the organism studied; row order is not kept.

Column: genes-06-00935.nxml--Gene
Caption: [2,96]. These α-ketoglutarate dependent lysine demethylases have shown oxygen dependence to a certain extent (**Table 3**)  JmjC demethylases in hypoxia. JmjC family of histone demethylases are thought to require oxygen to mediate catalytic function. However, a number of JmjC proteins are induced in hypoxia and targeted by HIF transcriptional activation, or remain active under certain hypoxic conditions. The human JmjC proteins that are known to be induced in hypoxia and activated by HIF are listed below. Additionally summarized are whether each JmjC protein maintains activity in hypoxiaKDM2AKDM2BJHDM1DPHF8PHF2JMJD8KDM3A/JMJD1AKDM3BJMJD1CHairlessJMJD4JMJD6HSPBAP1HIFANKDM4C/JMJD2CKDM4A/JMJD2AKDM4B/JMJD2BKDM4DKDM4E/JMJD2EKDM5DKDM5CKDM5B/JARID1BKDM5AKDM6AUTYKDM6BJARID2JMJD7JMJD5
Genes (8): BNIP3, BRCA1, FANCD2, MLH1, RAD51, RUNX3, VHL, ZNF420

Column: genes-06-00935.nxml--Human_JmjC_Proteins
Genes (21): HSPBAP1, JARID2, JMJD1C, JMJD4, JMJD6, JMJD7, JMJD8, KDM2A, KDM2B, KDM3B, KDM4D, KDM5A, KDM5C, KDM5D, KDM6A, KDM6B, KDM7A, KDM8, PHF2, PHF8, UTY
